Gene lists read by software from the paper's tables and supplementary files (Rummagene). Names were converted to human gene symbols, whatever the organism studied; row order is not kept.

Genes (86): CDKN2C AKAP9 AXIN2 CDK6 CDK8 AXIN1 ARID5B AR CTCF CDK4 CUL3 CHD2 CCND1 CARD11 BCOR CDKN1B CSF1R BAP1 CDKN2B ABL2 APC CTLA4 ASXL1 CHD4 AKT3 CBL CD79B CTNNA1 ASXL2 CDKN1A CHEK1 AKT2 ATR BRAF CDC73 BBC3 CRLF2 CDKN2A ALOX12B CD79A ARID2 ACVR1B CDH1 BARD1 AXL ATRX CD276 ABL1 ARID1B ATM CHEK2 BRCA2 CIC CTNNB1 CASP8 BCL6 BRIP1 BTK BCL2 CCND3 CRKL CDK12 AURKA BRD4 CCND2 ARID1A AKT1 CBFB BCORL1 BMPR1A AURKB BCL2L1 CD274 BTG1 AMER1 BLM ARAF ARFRP1 CREBBP BCL2L11 CEBPA ALK BRCA1 BCL2L2 CCNE1 B2M
Column: ccr-22-2551_supplementary_table_s1_suppts1.xlsx-Sheet1-Supplementary_Table_S1_Genomic_alterations_and_gene_fusions_included_in_the_VHIO-300_panel
Caption: Genomic alterations and gene fusions included in the VHIO-300 panel  Click here for additional data file

Genes (95): GNA13 GABRA6 FOXP1 DCUN1D1 FANCC FAS GNAQ FANCE TENT5C FGF3 CD74 FOXA1 FLT3 GATA4 GRIN2A GRM3 FGF19 ALK GSK3B FH EPHA5 RET ERRFI1 GNA11 FOXL2 FANCG GATA2 DAXX GNAS ERCC2 E2F3 GREM1 EIF1AX EPCAM CYLD FGF6 ESR1 FBXW7 ERCC5 EML4 ERBB3 ERBB2 ADGRA2 FANCF NPM1 ERCC3 EZH2 EXOSC10 FGFR1 FANCA ETV6 ERCC4 EP300 ABRAXAS1 EPHB1 ROS1 GATA6 FUBP1 FANCD2 FGFR3 ERBB4 EGFR GATA1 EPHA7 DIS3 FAT1 GATA3 EPHA3 FLCN FANCL FGFR2 FGF10 GLI1 FLT1 FGF4 EED ETV1 FGF23 DNMT3A FGFR4 DNMT3B FRS2 GID4 NTRK1 FGF14 DOT1L DNMT1 FLT4 TACC3 DICER1 H3-3A ERG EGFL7 DDR2 FANCM
Column: ccr-22-2551_supplementary_table_s1_suppts1.xlsx-Sheet1-Unnamed_1
Caption: Genomic alterations and gene fusions included in the VHIO-300 panel  Click here for additional data file

Genes (86): INPP4A MAP2K2 LYN IRF2 HSD3B1 MEN1 LATS1 HGF IRF4 KIT MYC MPL MALT1 JUN MEF2B LRP1B INPP4B MAPK7 IRS2 H3-5 IL7R IKBKE IGF2 MAP3K1 MLH1 LATS2 MDM4 MCL1 MSH3 MAP2K4 INSR IKZF1 IGF1 MYCL HSP90AA1 INHBA MAPK1 IRS1 MAD2L2 KAT6A HNF1A KRAS KDM5C MDC1 IGF1R KEL MAGI2 LMO1 JAK2 H2BC5 KDM5A MAP3K13 KMT2A MAP3K5 H1-2 MITF MAX MDM2 KDR KMT2C LIFR MSH2 JAK1 MRE11 JAK3 MLH3 MET IRAK4 IL10 KDM6A MTOR IDH1 IFNGR1 ICOSLG IDH2 H3C2 HRAS KMT2D KLHL6 KLF4 KEAP1 MAP2K1 LZTR1 MSH6 MUTYH MED12
Column: ccr-22-2551_supplementary_table_s1_suppts1.xlsx-Sheet1-Unnamed_2
Caption: Genomic alterations and gene fusions included in the VHIO-300 panel  Click here for additional data file

Genes (87): RAD51D PARP1 PRKAR1A NRAS NFKBIA NOTCH4 PALB2 PTCH1 PRKCI NOTCH1 NOTCH3 NCOR1 PIK3CG PTEN PBRM1 PNRC1 PAK3 NOTCH2 PIK3R3 POLD1 PIK3CB MYD88 RARA POLR3A MYCN NKX2-1 NTRK3 PDK1 RAC1 PRDM1 RASA1 RAD52 QKI PIK3CA PTPRT NTRK1 PLK2 PDPK1 RAD54L PDCD1LG2 NF2 PHOX2B PIK3C3 NPM1 PAX5 RAD50 PIK3R1 PIM1 MYH9 PRKN RANBP2 PDGFRB NUP93 PDGFRA PIK3C2B NFE2L2 RAD51B PTPN11 NF1 MYOD1 PTPRD PIK3R2 RAD51 NBN PREX2 NKX3-1 RAF1 NSD1 PAK1 PMAIP1 POLR3B PMS2 PIK3C2G NTRK2 PRSS8 PRKDC PLCG2 PPP2R2A PDCD1 POLE PIK3CD PPP2R1A PTPRS RAD51C PAK5 RB1 PMS1
Column: ccr-22-2551_supplementary_table_s1_suppts1.xlsx-Sheet1-Unnamed_3
Caption: Genomic alterations and gene fusions included in the VHIO-300 panel  Click here for additional data file

Genes (87): SHH TP63 SMAD2 TMPRSS2 YES1 TBX3 VHL TP53 SMAD4 RHOA COP1 TET1 TERT RNF43 SYK SPTA1 SMARCD1 RHEB TOP2A U2AF1 SMAD3 STAT4 TGFBR1 SDHAF2 SPEN REL STAG2 SMARCA4 STK40 TOP1 TGFBR2 TSHR TNFRSF14 SMARCB1 RPS6KB2 RUNX1 SETD2 SPOP ROS1 ZBTB2 SDHB SMO TAF1 RBM10 VEGFA RSPO2 SHQ1 RIT1 TNFAIP3 SUZ12 WT1 RICTOR TET2 RYBP RUNX1T1 RPTOR TSC1 TSC2 SH2D1A VTCN1 RNPC3 RET SDHC SOX17 SOX2 YAP1 ZNF703 SOX10 SDHD SRC SOX9 STK11 CCN6 TMEM127 SUFU TRAF7 RECQL4 SDHA RPS6KA4 XIAP STAT3 ZNF217 SNCAIP SF3B1 SOCS1 XPO1 SLIT2
Column: ccr-22-2551_supplementary_table_s1_suppts1.xlsx-Sheet1-Unnamed_4
Caption: Genomic alterations and gene fusions included in the VHIO-300 panel  Click here for additional data file

Paper: PMC9873249
